Source: Rummagene, which extracts columns of genes from supplementary tables. Genes are given as human symbols even where the study used another organism, and not in the table's order.

Genes (6): ACKR2, CENPX, DIO2, DIO3, MAB21L3, UBA7
Column: fpubh-09-746126.nxml--Unnamed_0
Caption: participated in this study. The general demographic data of the interviewees are shown in **Table 8**  General demographic data of intervieweesD1D2D3D4D5D6D7D8D9

Paper: PMC8637885
